Paper: PMC6767445
Gene lists read by software from the paper's tables and supplementary files (Rummagene). Names were converted to human gene symbols, whatever the organism studied; row order is not kept.

Column: MRD-86-762.nxml--Gene_symbol
Caption: a benzamidine chromatography to isolate serine proteases composing the sperm extract (Lessley & Brown, **1**)  Proteins identified by mass spectrometry in fractions after benzamidine chromatography with spermDPYSACRSPA17PLCZ1PPIL6PSMB5CABYRHK3ALBNELL2NME8PIT54DNAI1TEKT5MYCBPAPACSBG2AK7DNAH7DNAH3CFAP69IPO5DNAH10ADGBCFAP43DNAH12VPS13C
Genes (24): TEKT5 PLCZ1 VPS13C AK7 NELL2 ALB PSMB5 DNAH10 MYCBPAP DNAH7 CABYR DPYS NME8 DNAH12 IPO5 SPA17 CFAP69 CFAP43 ACSBG2 ADGB DNAH3 HK3 DNAI1 PPIL6
